Paper: PMC13634896 (part 1 of 2)
Source: Rummagene, which extracts columns of genes from supplementary tables. Genes are given as human symbols even where the study used another organism, and not in the table's order.

Column: mmc6.xlsx-Sheet1-Unnamed_7
Genes (219): ACADVL, ACBD3, ADSS1, AGPAT4, AGTRAP, ANXA1, ANXA5, AP3B1, ARF4, ARFGEF3, ARL14, ARL15, ARL6IP4, ASMTL, ASS1, ATL1, ATP1B3, ATP2B4, ATP5F1B, ATP6V1F, ATP9A, ATXN2, BCAM, BLVRB, BNIP3L, BRD2, BTBD17, CADM4, CALB2, CAMSAP3, CAPN6, CAT, CCDC167, CD59, CDC27, CELF3, CENPH, CERS6, CHEK1, CKS2, CLCN5, CLIC1, CLNS1A, CMIP, CMPK1, CORO1A, CPS1, CRABP1, CRABP2, CRLF3, CRMP1, CRYAB, CRYL1, CSTF2T, CTH, CTNND2, CXADR, CYB5A, CYFIP1, DCP1B, DCTPP1, DDX54, DHFR, DMD, DOCK11, DPYSL2, DSTN, EFNB1, ELAVL2, EXOSC6, FABP7, FARP1, FAU, FBLL1, FBXO3, FDFT1, FGFBP3, FHL1, FLNB, FLNC, FOXG1, FSD1L, FTL, GALM, GATB, GINS3, GINS4, GLO1, GLS, GLUD1, GLUL, GPC1, GSTM3, GTF2A2, GYG1, GYG2, HDAC5, HLTF, HM13, HPRT1, HRAS, HS1BP3, HSD17B10, HSPA4L, HTATSF1, HTRA1, IGBP1, IGDCC3, JAM2, KBTBD11, KIF21B, KIF4A, LANCL2, LAS1L, LGALS1, LIN28B, LIN7C, LMAN2L, LMNA, LOC102724560, MAP1LC3A, MCMBP, MOB1B, MORC2, MOXD1, MRPS15, MTCH2, MTCL3, MTMR1, MTTP, MYH9, MYO6, NBEA, NCS1, NDNF, NDUFB4, NECAP1, NES, NFASC, NHLRC2, NIPSNAP3A, NRAS, NRCAM, NTPCR, NUP50, OXCT1, PAK1, PARVA, PCBD1, PFKFB4, PGPEP1, PHF6, PITPNM1, PLCL2, PLOD2, PLP2, PLPPR3, PLS3, PLXNA2, PODXL, POLD3, POLE, POU2F1, PPP3CA, PRAF2, PRDX4, PRDX6, PRPS1, PSD3, PSMD10, PTBP1, PTBP2, PTPRZ1, PYGL, RBBP7, RBKS, RBM3, RMDN3, RP2, RRM2, RUFY1, S100A13, SCPEP1, SEC23A, SFXN5, SH3GL2, SHROOM2, SLC16A3, SLC1A2, SLC25A11, SLC25A22, SLC2A1, SLC35E1, SMARCA1, SMS, SNTA1, SPECC1L, SS18L1, STMN2, SV2A, TASOR, TCEAL4, TCEAL5, TKFC, TMEM11, TMEM68, TNFAIP8, TOMM34, TRMT61A, TSEN34, TTYH3, UBE2C, USP11, VIM, VSNL1, WDR47, ZNF219, ZNF286A, ZNF618

Column: mmc6.xlsx-Sheet1-Unnamed_16
Genes (91): ACO2, ALDH5A1, ATP1A1, ATP1B1, ATP5F1A, ATP5F1B, ATP5F1C, ATP5PO, ATP6V0A1, ATP6V1D, BPTF, CACNA2D2, CALD1, CBFB, CDK2, CHD7, CISD1, CLIC1, CMTR1, CPSF2, CS, CYC1, CYCS, DNAJC7, DOCK1, DSN1, DTYMK, EFNB3, EXOSC5, EXOSC6, FTSJ3, FUBP3, GINS3, GOT1, GYPC, HK1, HSPA12A, IGLON5, IPO4, KIDINS220, LETM1, LMNA, MCM7, MDH2, MRPL50, MRPS17, NDUFB10, NDUFB11, NNT, NOP2, NPTN, NUP37, NUP98, OPA1, OXCT1, PARD3, PCBP4, PCP4L1, PDHX, PLCL2, QARS1, RAD50, RFC5, RILPL1, RIOX1, RPA2, RPL12, RPS21, SCG2, SHMT1, SLC25A11, SLC25A12, SLC25A22, SLC25A4, SLC35B2, SRCIN1, SV2A, THOC1, THY1, TLN1, TRIP13, TTYH3, UNC45A, UQCRB, UQCRC1, UQCRC2, UQCRH, UQCRQ, VDAC1, VDAC2, VDAC3

Column: mmc6.xlsx-Sheet1-Unnamed_26
Genes (128): ADGRL2, ALDH3A2, ANLN, ARAF, ARL3, ASMTL, BAZ1B, CADPS, CASK, CCDC167, CCDC86, CDCA5, CDK16, CDK18, CDK2, CDYL, CENPF, CHAF1B, CHD1, CHRAC1, CNOT12, CRABP1, CSDC2, CUEDC1, CXorf38, DDX21, DENND1A, DNMT1, DPF2, DSN1, DTNA, ECT2, EFNB1, EP400, EPB41, EXOC1, FARP1, FMN2, FUNDC2, GIGYF1, GLYR1, GTF2I, GYG2, H1-10, H1-2, H1-3, H1-4, H1-5, H3C1, HAT1, HIRIP3, HMGA1, HNRNPC, HTATSF1, IGF2BP3, ILF3, INCENP, JAM2, JAM3, KIAA0930, KIAA1671, KIF1A, LMNB1, MAP1A, MAP1B, MAP2, MAPRE1, MAPRE3, MCM2, MGMT, MKI67, MSI1, MSLN, MTSS2, NASP, NEFM, NES, NLGN3, NOLC1, NOP58, NUCKS1, NUCLEOLIN, NUF2, PABIR2, PDS5B, PEA15, PGK1, PGRMC1, PHKA2, PJA1, PLPPR3, POLA1, POU3F2, PRDM16, PRICKLE2, PTPN13, PWWP2A, RAB11FIP2, RAP1GAP, RASAL2, RFC1, RFTN1, RPS6KA1, RRM2, RTN1, SEMA4G, SHROOM2, SIRPA, SLC16A2, SMARCA5, SRCIN1, SRRM1, SVIL, TBR1, TCEAL2, TCEAL3, TCOF1, TIAM1, TMEM192, TMPO, TRIOBP, UBA1, UBA52, USP24, VIM, WDR44, XPR1, ZNF638

Column: mmc6.xlsx-Sheet1-Unnamed_36
Genes (73): ABCF1, AKAP13, ANKHD1, CAMK2D, CASKIN1, CBARP, CDYL, CEND1, CENPF, CNOT12, CTNND2, DACT3, DDX21, DDX54, DNAJC5, DVL2, EIF3CL, FLNC, GDAP1, GPRIN1, GRIP1, GTF2I, H1-2, HCN4, HDAC1, HDGFL2, IGF2BP1, IGF2BP3, KIDINS220, LDLRAP1, LIG3, LLGL1, LMNA, LMNB1, MAP1B, MAPRE3, NEO1, NHERF1, NUCKS1, NUCLEOLIN, NUP133, PACS2, PDIA6, PLCH2, PLPPR3, PPP3CC, PRKCB, PSD3, RRBP1, SCAF11, SET, SGIP1, SHB, SMARCA5, SMARCC1, SRC, SRCIN1, SV2A, SYN1, SYT6, THRAP3, TIAM2, TJP1, TMX1, TPD52L2, TRIM33, TTYH3, VIM, VPS4B, WDR44, ZNF423, ZNF516, ZNF638

Column: mmc6.xlsx-Sheet1-Unnamed_57
Genes (22): GPRIN1, HCN3, HDAC1, HSPB1, ING5, KIDINS220, LDLRAP1, LLGL1, MAP7, MID1, NAV2, NEFM, NEO1, PACS2, PDLIM5, PGRMC2, PLPPR3, SMPD3, SYN1, TIAM2, VIM, WDR44

Column: mmc9.xlsx-Sheet1-Gene_Symbol
Genes (147): ADSS1, ANKRD12, ATP1A1, ATP5F1A, ATP5F1C, ATP5F1D, ATP5MG, ATP5PF, ATP5PO, ATP6V1D, BLVRA, BRD2, CA2, CAT, CBR1, CBX3, CD276, CD59, CHCHD3, CHTOP, CMIP, COL1A2, COL2A1, COMMD1, CPNE2, CPSF2, CRABP1, CYC1, CYFIP1, CYRIB, DAXX, DCAF7, DDX27, DHRS7, DOCK11, DSP, EEF1A1, EFNB1, ELAVL2, F11R, FABP7, FAM114A2, FBXO3, FIS1, FLNC, FOXG1, GAMT, GPC1, GPRC5B, GPT2, GYG1, HACD2, HEBP2, HM13, HMGB2, IPO8, KATNAL1, KRT18, KRT19, KRT8, LGALS1, MCCC2, ME3, MED8, METAP1, MOXD1, MRPL50, MRPS17, MTMR1, NAT10, NCSTN, NDUFA5, NDUFA6, NDUFA7, NDUFB10, NDUFB11, NDUFS1, NES, OCIAD1, OPA1, PAM16, PANX1, PARN, PCBD1, PCSK9, PDHX, PFKFB4, PHB2, PLD3, PPP1CA, PRDX4, PRPS1, PSMD9, PTGES2, PTGR2, QARS1, RBM3, RBM47, RBMX2, RBMXL1, RIOX1, RMDN3, RPAP1, RPS11, RPS15A, RPS4X, RRP12, SCRN3, SFN, SFXN1, SFXN5, SH3BGRL3, SH3GLB1, SIGMAR1, SLC25A1, SLC25A13, SLC25A3, SLC25A5, SLC30A9, SLC35B2, SNAPIN, SNCG, SPCS2, SPG7, SQLE, SWAP70, TBR1, TCEAL5, THOC1, TM4SF4, TMED4, TMEM11, TMTC1, TRIM56, TSG101, TTC19, TUBA4A, UBA52, UQCRB, UQCRC1, UQCRC2, UQCRQ, VDAC1, WNT7B, ZNF548, ZNF705B, ZNF706

Column: mmc11.xlsx-Sheet1-Unnamed_2; mmc12.xlsx-Sheet1-Unnamed_2; mmc13.xlsx-Sheet1-Unnamed_2; mmc24.xlsx-Sheet1-Table_S24
Genes (1695): AAAS, AAK1, ABCA2, ABCF1, ABI1, ABI2, ABL1, ABL2, ABLIM1, ACACA, ACAP2, ACBD3, ACIN1, ACLY, ACSS2, ACTB, ACTR10, ADAM10, ADAM9, ADAR, ADCY2, ADCY6, ADD1, ADGRL2, ADGRL3, ADNP, AFAP1, AFDN, AGAP1, AGAP3, AGFG1, AHCTF1, AHCYL2, AHNAK, AIDA, AIFM1, AJM1, AJUBA, AKAP12, AKAP13, AKAP17A, AKAP8L, AKAP9, AKT1S1, AKTIP, ALB, ALDH3A2, ALDOA, ALKBH5, ALMS1, ALS2, AMER1, AMER2, AMPD2, ANAPC1, ANK2, ANK3, ANKHD1, ANKIB1, ANKRD17, ANKRD34A, ANKS1A, ANKZF1, ANLN, ANP32A, ANP32B, ANTXR1, AP3B2, APBA2, APC, APEH, API5, ARAF, ARAP1, ARFGAP1, ARFGAP2, ARFGEF3, ARFIP1, ARGLU1, ARHGAP12, ARHGAP17, ARHGAP21, ARHGAP23, ARHGAP32, ARHGAP33, ARHGAP35, ARHGAP39, ARHGEF12, ARHGEF2, ARHGEF40, ARHGEF7, ARID1A, ARID1B, ARID3A, ARID4B, ARK2N, ARL2, ARL3, ARPC5L, ARVCF, ASAP1, ASAP3, ASH2L, ASMTL, ASPH, ATAT1, ATF2, ATF7IP, ATG9A, ATL1, ATN1, ATP2B1, ATRX, ATXN2, ATXN2L, AUTS2, AZIN2, BABAM1, BAD, BAG3, BAG6, BAIAP2, BANF1, BASP1, BAZ1B, BAZ2A, BCAS3, BCL11A, BCL11B, BCL2L12, BCL9, BCLAF1, BCLAF3, BCR, BEND3, BEND5, BICD2, BIN1, BLTP1, BLTP3A, BLTP3B, BNIP3L, BOD1L1, BPTF, BRAF, BRD1, BRD3, BRD4, BRD9, BRSK1, BRSK2, BSG, BSN, BUD13, BYSL, BZW2, C11orf96, C1orf21, C1orf226, C1orf35, C2CD4C, C2CD5, C9orf78, CAAP1, CACNA1H, CACTIN, CAD, CADM4, CADPS, CALD1, CAMK2B, CAMK2D, CAMK2G, CAMKK2, CAMKV, CAMSAP1, CAMSAP2, CAMSAP3, CANX, CAP1, CAP2, CARHSP1, CARMIL1, CASC3, CASK, CASKIN1, CAST, CASZ1, CBARP, CBL, CBX1, CBX3, CBX5, CCDC136, CCDC167, CCDC6, CCDC8, CCDC86, CCDC88A, CCDC88C, CCDC9, CCDC97, CCM2, CCNK, CCNL1, CCNY, CCNYL1, CCP110, CCSAP, CD276, CD2BP2, CD37, CDC23, CDC26, CDC42EP4, CDCA5, CDK1, CDK11B, CDK12, CDK13, CDK14, CDK16, CDK17, CDK18, CDK2, CDK5, CDK7, CDK9, CDS2, CDYL, CELSR3, CEND1, CENPA, CENPC, CENPF, CENPV, CEP135, CEP170, CEP170B, CEP250, CETN2, CFL1, CHAF1A, CHAF1B, CHAMP1, CHD1, CHD3, CHD4, CHD7, CHERP, CHKB, CHLSN, CHMP3, CHRAC1, CHTF18, CIAPIN1, CIC, CIRBP, CKB, CLASP1, CLASP2, CLASRP, CLCN6, CLIC6, CLIP2, CLK3, CLNS1A, CLTC, CLVS2, CNKSR2, CNOT12, COASY, COIL, COL19A1, CPSF6, CPSF7, CRABP1, CRACD, CREB1, CREBBP, CRIP2, CRK, CRKL, CRMP1, CROCC, CRTC1, CRTC3, CSDC2, CSNK1E, CSRP1, CTNNA1, CTNNA2, CTNNB1, CTNND1, CTNND2, CTPS1, CTR9, CTTN, CTTNBP2NL, CUEDC1, CUL2, CUL3, CWC22, CXADR, CXCR4, CXorf38, DAB2IP, DACH1, DACT3, DBN1, DBNL, DCAF1, DCAF10, DCAF5, DCAF8, DCC, DCLK1, DCLK2, DCP1A, DCP1B, DCX, DDA1, DDB2, DDHD1, DDX17, DDX21, DDX23, DDX24, DDX3X, DDX41, DDX42, DDX46, DDX51, DDX54, DEK, DENND1A, DENND5B, DGKD, DHX16, DHX29, DHX57, DICER1, DIDO1, DIP2B, DIS3L2, DKC1, DLG4, DLG5, DLGAP1, DLGAP4, DMAP1, DMWD, DMXL2, DNAJB2, DNAJC17, DNAJC5, DNAJC6, DNAJC9, DNM1, DNM1L, DNM3, DNMT1, DNMT3A, DNPH1, DOCK6, DOCK7, DOT1L, DPF2, DPPA4, DPYSL2, DPYSL3, DPYSL5, DROSHA, DSN1, DSP, DTD1, DTNA, DUT, DVL2, DYNC1I2, DYNC1LI1, DYNC1LI2, DYRK1B, EAPP, ECT2, EDC4, EDF1, EEF1D, EEF1G, EEF2, EFHD2, EFNB1, EFNB3, EFS, EFTUD2, EHBP1, EI24, EIF3A, EIF3B, EIF3CL, EIF3D, EIF3G, EIF4B, EIF4E, EIF4EBP1, EIF4EBP2, EIF4ENIF1, EIF4G1, EIF4G2, EIF4G3, EIF4H, EIF5, EIF5B, ELAVL1, ELAVL4, ELFN1, ELOA, EMC1, EML1, EML3, EML4, EMSY, ENAH, ENO1, ENSA, EP400, EPB41, EPB41L1, EPB41L2, EPB41L3, EPB41L4A, EPB41L5, EPHA2, EPHB2, EPN1, EPN2, EPPK1, EPRS1, EPS15L1, EPS8, ERC1, ERCC5, ERF, ESF1, ESYT1, ETV6, EVL, EXOC1, EXOC7, EXOSC7, F11R, FAF1, FAM110B, FAM117B, FAM171A2, FAM193A, FAM53C, FARP1, FASN, FAT1, FAT4, FBXL20, FBXO42, FCHO2, FGD1, FGF13, FIP1L1, FKBP15, FKBP4, FLCN, FLII, FLNC, FMN2, FMNL2, FNBP1, FNBP1L, FNBP4, FOXK1, FOXK2, FRMD4A, FSCN1, FSD1, FTH1, FTSJ3, FUBP1, FUNDC2, FYTTD1, FZD3, G3BP1, G3BP2, GAB2, GAP43, GAPDH, GAPVD1, GATAD2A, GATAD2B, GBF1, GCFC2, GDAP1, GFPT1, GGA3, GIGYF1, GIGYF2, GINS2, GIT1, GJA1, GLCCI1, GLI3, GLYR1, GMPPB, GNAS, GOLGA4, GOLIM4, GORASP1, GORASP2, GPALPP1, GPATCH8, GPCPD1, GPN1, GPR161, GPRASP2, GPRC5C, GPRIN1, GPRIN3, GPS1, GPSM1, GRIP1, GRIPAP1, GRK6, GSE1, GSK3A, GTF2F1, GTF2F2, GTF2I, GTF3C1, GTF3C4, GTPBP1, GYG2, GYS1, H1-10, H1-2, H1-3, H1-4, H1-5, H2AX, H2BC21, H3C2, H4C1, HABP4, HACD3, HAT1, HAUS6, HCFC1, HCN3, HCN4, HDAC1, HDAC2, HDAC4, HDAC6, HDAC7, HDGF, HDGFL2, HDGFL3, HDLBP, HECTD1, HECTD4, HECW1, HECW2, HELLS, HELZ, HERC1, HIRIP3, HJURP, HMGA1, HMGA2, HMGCS1, HMGN3, HNRNPA0, HNRNPA1, HNRNPA2B1, HNRNPA3, HNRNPC, HNRNPD, HNRNPH1, HNRNPH3, HNRNPK, HNRNPLL, HNRNPM, HNRNPU, HNRNPUL1, HNRNPUL2, HOMER3, HP1BP3, HRNR, HSF1, HSP90AA1, HSP90AB1, HSPA12A, HSPA4, HSPB1, HSPD1, HSPH1, HTATSF1, HTT, HUWE1, IARS1, ICE1, ID4, IGF1R, IGF2BP1, IGF2BP2, IGF2BP3, IGF2R, ILDR2, ILF3, INA, INCENP, ING5, INPP5E, INPP5F, INPP5J, INTS1, INTS3, IPO5, IQSEC1, IRF2BP1, IRF2BP2, IRF2BPL, IRS2, ISCU, ITPRID2, ITSN1, IWS1, JAM2, JAM3, JMJD1C, JPT1, JPT2, JUND, KANSL1, KANSL3, KAT6A, KAT7, KAZN, KBTBD11, KCTD12, KCTD15, KDM1A, KDM2A, KDM2B, KDM3B, KDM5B, KDM5C, KHDRBS1, KHSRP, KIAA0930, KIAA1143, KIAA1217, KIAA1671, KIDINS220, KIF1A, KIF1B, KIF1C, KIF21A, KIF21B, KIF3A, KIF4A, KIFAP3, KLC1, KLC2, KLC4, KLF3, KLHL4, KMT2A, KMT2D, KMT2E, KRI1, KRT1, KRT2, KRT8, KSR1, KTN1, L1CAM, LAMA5, LAMTOR1, LARP1, LARP1B, LARP4, LARP4B, LARP7, LASP1, LBR, LDB1, LDB2, LDLRAP1, LEMD2, LENG8, LEO1, LIG1, LIG3, LIMA1, LIMCH1, LIMD1, LIMD2, LIMK1, LIN28A, LLGL1, LMF2, LMNA, LMNB1, LMNB2, LMTK3, LRFN4, LRRC47, LRRC4B, LSM14A, LUC7L, LUC7L2, LUC7L3, LZTS1, LZTS2, MACF1, MACROH2A1, MAD1L1, MADD, MAGED2, MAGI1, MAGI2, MAGI3, MAP1A, MAP1B, MAP1S, MAP2, MAP2K2, MAP3K1, MAP3K2, MAP3K7, MAP4, MAP4K4, MAP6, MAP7, MAP7D1, MAPK1, MAPK3, MAPK7, MAPK8IP3, MAPKAP1, MAPRE1, MAPRE2, MAPRE3, MAPT, MARCKS, MARCKSL1, MARK1, MARK2, MARK3, MAST2, MATR3, MAVS, MBD1, MBD3, MCF2L, MCM2, MCM3, MCMBP, MCRS1, MDC1, MECP2, MED1, MELK, MEPCE, METTL16, MFAP1, MFF, MGA, MGMT, MIA2, MIA3, MICAL3, MID1, MIEF1, MIIP, MIOS, MKI67, MLF1, MLF2, MLLT1, MLLT11, MOCS3, MORC2, MORF4L2, MPDZ, MPHOSPH8, MPP2, MPRIP, MRC2, MRPS16, MSANTD2, MSANTD3, MSANTD4, MSH6, MSI1, MSL1, MSL3, MSLN, MTA1, MTA3, MTCL2, MTCL3, MTDH, MTFR1L, MTMR12, MTMR2, MTSS2, MTX3, MVB12B, MVD, MXRA7, MYBBP1A, MYCBP2, MYEF2, MYH10, MYH9, MYL9, MYO18A, MYO5A, MYO9B, MZT2B, N4BP1, NAA10, NAB2, NACA, NACAD, NAGK, NANS, NAP1L1, NAP1L4, NASP, NAV1, NAV2, NBEA, NCAM1, NCAPG, NCAPH2, NCK1, NCK2, NCKIPSD, NCOA2, NCOA3, NCOA5, NCOR1, NCOR2, NDRG1, NDRG2, NECTIN1, NEDD4L, NEFM, NEK1, NELFE, NEO1, NES, NEURL4, NF1, NFIL3, NFRKB, NHERF1, NHSL1, NHSL3, NIBAN2, NIPBL, NISCH, NKAP, NKTR, NLGN2, NLGN3, NMT1, NOC2L, NOLC1, NOM1, NONO, NOP2, NOP56, NOP58, NOPCHAP1, NPM1, NRBP1, NSFL1C, NSRP1, NSUN2, NUCB1, NUCKS1, NUCLEOLIN, NUF2, NUFIP2, NUMA1, NUMBL, NUP133, NUP153, NUP155, NUP160, NUP188, NUP210, NUP214, NUP88, NUP93, NUP98, NYAP2, OGA, OGFR, OSBP, OSBPL8, OTUD4, OTUD5, OTUD7B, OXSR1, PABIR1, PABIR2, PABPN1, PACS1, PACS2, PACSIN2, PAICS, PAIP1, PAK1, PAK2, PAK4, PAK5, PALLD, PALM, PALM2AKAP2, PANK2, PARD3, PARP1, PATL1, PAXBP1, PAXX, PBDC1, PBRM1, PCBP1, PCBP2, PCDH1, PCF11, PCIF1, PCLO, PCM1, PCNP, PCNX3, PCYT1A, PDAP1, PDCD4, PDCD5, PDHA1, PDIA6, PDLIM4, PDLIM5, PDPK1, PDS5A, PDS5B, PDZD8, PEA15, PEG10, PELO, PELP1, PEX5L, PFDN4, PFKFB2, PFKP, PGAM1, PGBD5, PGK1, PGM1, PGM2L1, PGM3, PGRMC1, PGRMC2, PHACTR2, PHACTR4, PHF10, PHF2, PHF21A, PHF3, PHF6, PHF8, PHIP, PHKA2, PHLDB1, PHRF1, PHYHIPL, PI4K2A, PI4KA, PI4KB, PIAS1, PIK3C2A, PIK3C2B, PIKFYVE, PIP4P1, PITPNC1, PJA1, PKM, PKN1, PKN2, PKP4, PLCD1, PLCG1, PLCH1, PLCH2, PLCL1, PLCL2, PLEC, PLEKHA5, PLEKHA6, PLEKHA7, PLEKHO1, PLIN3, PLPP6, PLPPR3, PML, PNISR, PNKP, PNMA8A, PNN, PNPLA6, PODXL2, POGZ, POLA1, POLD3, POLDIP3, POLR2A, POLR3C, POU3F2, POU3F3, PPAN, PPFIA1, PPFIA3, PPHLN1, PPIG, PPIL4, PPIP5K1, PPIP5K2, PPM1E, PPM1H, PPP1CB, PPP1R12A, PPP1R14B, PPP1R14C, PPP1R18, PPP1R2B, PPP1R35, PPP1R3D, PPP1R3G, PPP1R7, PPP2CB, PPP2R5D, PPP2R5E, PPP3CB, PPP3CC, PPP4R3A, PPP6R3, PRAG1, PRCC, PRDM16, PRDM2, PRICKLE2, PRKAA1, PRKAB2, PRKACA, PRKACB, PRKAR1A, PRKAR2A, PRKAR2B, PRKCA, PRKCB, PRKCG, PRKCI, PRKD1, PRKDC, PRKRA, PRMT3, PROSER2, PROX1, PRP4K, PRPF3, PRPF31, PRPF38A, PRPF38B, PRPF40A, PRPSAP2, PRR36, PRRC2A, PRRC2B, PRRC2C, PRRT2, PSD3, PSEN1, PSIP1, PSMA3, PSMA5, PSMD1, PSMD2, PSMF1, PTBP1, PTBP2, PTBP3, PTDSS1, PTDSS2, PTGES3, PTK2, PTMA, PTPN12, PTPN13, PTPRA, PTPRN2, PTPRZ1, PTTG1, PUM2, PURB, PWP1, PWWP2A, PYGB, PYGO2, QSER1, R3HCC1, R3HDM1, R3HDM2, RAB11FIP2, RAB1A, RAB8A, RABEP1, RABGAP1, RABGEF1, RABL6, RAD23A, RAD23B, RAD50, RAF1, RAI14, RALBP1, RALGAPA1, RALGPS2, RALY, RAMAC, RAN, RANBP1, RANBP2, RANBP3, RANGAP1, RAP1GAP, RAPGEF1, RAPGEF2, RAPGEF6, RASAL2, RASGRP2, RAVER1, RB1, RBBP6, RBM10, RBM12, RBM12B, RBM14, RBM15, RBM15B, RBM17, RBM25, RBM26, RBM27, RBM33, RBM39, RBM5, RBM6, RBM8A, RBMX, RBMX2, RBMXL1, RBSN, RCAN1, RCC1, RCOR2, REEP2, RELCH, REM2, REPS1, RERE, RETREG2, RETREG3, REXO1, RFC1, RFTN1, RFX7, RGS12, RIC8A, RIMS1, RIMS2, RIMS3, RIOK1, RIPOR2, RMDN3, RMI2, RNF113A, RNF169, RNF185, RNF20, RNPC3, RNPS1, ROBO1, RPGR, RPL12, RPL14, RPL15, RPL18A, RPL23A, RPL4, RPLP0, RPLP2, RPRD1A, RPRD1B, RPRD2, RPS10, RPS17, RPS2, RPS26, RPS27, RPS3, RPS6, RPS6KA1, RPS6KA6, RPS6KB1, RPS6KC1, RPTOR, RRAS2, RRBP1, RRM2, RRP36, RSF1, RSL1D1, RSRC1, RSRC2, RTKN, RTN1, RTN3, RTN4, RUFY3, SAFB, SAFB2, SALL2, SAMD1, SAMD4B, SAMTOR, SAP130, SAP30, SAP30BP, SBF1, SCAF1, SCAF11, SCAF4, SCAF8, SCAP, SCARF2, SCML2, SCNM1, SCRIB, SDAD1, SDC2, SEC16A, SEC22B, SEC31A, SEC61B, SEC62, SEMA4B, SEMA4G, SENP1, SENP3, SEPTIN2, SEPTIN5, SEPTIN7, SEPTIN9, SERINC1, SERPINH1, SET, SETD2, SEZ6L, SF1, SF3B1, SF3B2, SFPQ, SFSWAP, SGIP1, SGPP1, SGTA, SH2B2, SH3BP4, SH3GL1, SH3GLB2, SH3PXD2A, SHANK2, SHB, SHC3, SHROOM2, SHROOM4, SIN3A, SIN3B, SIPA1L1, SIPA1L2, SIRPA, SIRT2, SIRT6, SKIC2, SKP1, SLAIN2, SLC16A1, SLC16A2, SLC16A3, SLC2A1, SLC35B2, SLC35H1, SLC39A10, SLC39A7, SLC4A1AP, SLC4A4, SLC4A7, SLC4A8, SLC8A2, SLC9A1, SLTM, SLU7, SLX4IP, SMAD1, SMAP1, SMARCA2, SMARCA4, SMARCA5, SMARCAD1, SMARCC1, SMARCC2, SMC1A, SMC3, SMC4, SMCR8, SMG9, SMN1, SMPD3, SMYD3, SNAP91, SNAPIN, SND1, SNIP1, SNRNP200, SNRNP70, SNTA1, SNTB1, SNTB2, SNW1, SNX17, SNX4, SON, SORBS1, SORBS2, SORBS3, SORT1, SOS1, SOX1, SOX13, SOX2, SOX3, SOX5, SP3, SPAG9, SPAST, SPATA13, SPATA18, SPDL1, SPECC1L, SPEN, SPINDOC, SPIRE1, SPNS1, SPTAN1, SPTBN1, SPTBN2, SRC, SRCAP, SRCIN1, SREK1, SRF, SRGAP1, SRGAP2, SRGAP3, SRP72, SRPK1, SRPK2, SRRM1, SRRM2, SRRT, SRSF1, SRSF10, SRSF11, SRSF12, SRSF2, SRSF3, SRSF4, SRSF5, SRSF6, SRSF7, SRSF8, SRSF9, SSB, SSR1, SSRP1, STAM, STIM1, STIP1, STK10, STK11, STK11IP, STK32C, STK39, STMN1, STOML2, STRIP1, STRN3, STT3B, STUB1, STX1B, STX4, STX7, SUB1, SUDS3, SUGP1, SUGP2, SUPT20H, SUPT5H, SURF2, SURF6, SV2A, SVIL, SYAP1, SYN1, SYNE1, SYNJ1, SYNRG, SYT6, SZRD1, TADA3, TAF12, TAF4, TAGLN3, TANK, TAOK1, TARBP2, TARS1, TASOR2, TBC1D10B, TBC1D22B, TBC1D4, TBC1D5, TBC1D9B, TBCB, TBCK, TBR1, TCEA1, TCEAL2, TCEAL3, TCF20, TCF4, TCOF1, TELO2, TERF1, TERF2, TERF2IP, TEX2, TFAM, TFAP4, TFIP11, TFPT, TH, THOC5, THRAP3, THUMPD1, TIAM1, TIAM2, TIMELESS, TJAP1, TJP1, TJP2, TJP3, TLE1, TLE3, TLE4, TLE5, TLK2, TLN2, TMCC1, TMEM163, TMEM169, TMEM192, TMEM201, TMEM230, TMEM245, TMPO, TMX1, TNIK, TNRC18, TOE1, TOM1, TOMM20, TOMM70, TOP1, TOP2A, TOP2B, TOR1AIP1, TP53, TP53BP1, TP53BP2, TP53I11, TPD52, TPD52L2, TPI1, TPPP, TPR, TPX2, TRA2A, TRA2B, TRAFD1, TRAM1, TRAPPC12, TRIM2, TRIM24, TRIM28, TRIM33, TRIM36, TRIM71, TRIO, TRIOBP, TRIP10, TRIP12, TRPS1, TSC2, TSC22D4, TTC28, TTC33, TTLL12, TTYH1, TTYH3, TUBA1A, TUBB, TUBB2B, TUBGCP3, TUT4, TXLNA, U2AF2, U2SURP, UBA1, UBA2, UBA52, UBAC1, UBAP1, UBAP2L, UBE2E3, UBE2J1, UBE2O, UBL4B, UBL7, UBQLN4, UBR4, UBR5, UBXN7, UCKL1, UFD1, UFL1, UIMC1, ULK1, UNC13B, UNC5B, UNCX, USF1, USO1, USP10, USP16, USP24, USP36, USP39, USP42, USP47, USP5, USP7, USP8, UTP18, UTP3, VAMP4, VANGL2, VCAN, VCX3A, VDAC1, VDAC2, VGF, VGLL4, VIM, VIPAS39, VIRMA, VPS4A, VPS4B, WAC, WAPL, WASHC2A, WASHC2C, WASL, WBP11, WDR20, WDR37, WDR4, WDR43, WDR44, WDR47, WDR7, WDR77, WEE1, WFS1, WIPF3, WIPI2, WIZ, WNK1, WNK2, WNK3, WRAP53, WRNIP1, WWP2, XKR7, XPC, XPR1, XRCC6, XRN2, YAP1, YBX1, YEATS2, YJU2, YJU2B, YLPM1, YRDC, YTHDC1, YWHAG, YWHAQ, ZBTB21, ZC2HC1A, ZC3H11A, ZC3H13, ZC3H15, ZC3H18, ZC3HAV1, ZC3HC1, ZCCHC8, ZCRB1, ZDHHC5, ZFAND3, ZFC3H1, ZFHX3, ZFP36L1, ZFP91, ZFYVE19, ZKSCAN1, ZKSCAN4, ZKSCAN8, ZMYM2, ZMYM4, ZMYND8, ZNF148, ZNF185, ZNF219, ZNF292, ZNF316, ZNF318, ZNF326, ZNF358, ZNF423, ZNF462, ZNF516, ZNF521, ZNF532, ZNF579, ZNF608, ZNF609, ZNF618, ZNF638, ZNF652, ZNF660, ZNF687, ZNF711, ZNF768, ZNF784, ZNF830, ZNRF1, ZNRF2, ZRANB2, ZRSR2, ZSCAN18, ZSWIM8, ZYX

Column: mmc14.xlsx-Sheet1-Unnamed_2
Genes (317): ABCF1, ACIN1, ACTB, ACTR10, ADAR, ADGRL2, AHNAK, AKAP12, AKAP13, AKAP17A, AKAP9, ALDOA, AMER2, ANK2, ANKIB1, ANKRD17, ANKRD34A, ANLN, AP3B2, ARAF, ARGLU1, ARHGAP23, ARHGEF7, ASAP3, ATRX, AZIN2, BANF1, BCLAF1, BIN1, BOD1L1, BPTF, BRSK1, BUD13, C2CD4C, CAMSAP2, CAMSAP3, CAP2, CARHSP1, CASC3, CASKIN1, CBX3, CCDC136, CCDC86, CCNL1, CDK11B, CDK12, CDK13, CDK7, CDK9, CELSR3, CEP170, CHAMP1, CLASP2, CLNS1A, CLVS2, CNOT12, CRMP1, CTNND2, CWC22, CXADR, DACT3, DCAF8, DCLK1, DCLK2, DCX, DDX23, DDX46, DDX54, DEK, DGKD, DNAJC17, DNM1, DNMT1, DPPA4, DPYSL2, DPYSL3, DPYSL5, DROSHA, DVL2, ECT2, EFNB1, EHBP1, EIF3D, EIF4B, EML3, ENAH, EP400, EPB41, EPB41L1, EPB41L2, EPB41L3, ERC1, EVL, FAM110B, FARP1, FIP1L1, FLNC, FSCN1, FSD1, GAP43, GDAP1, GIT1, GLI3, GPRIN1, GRIP1, GTF2I, HCN3, HDAC1, HDGFL2, HECTD4, HMGA1, HNRNPC, HP1BP3, IGF2BP1, INA, ING5, INPP5F, INPP5J, IQSEC1, ISCU, ITPRID2, KANSL3, KHSRP, KIAA0930, KIDINS220, KIF1A, KIF21A, KIFAP3, KLC4, KMT2E, KRT8, L1CAM, LIG3, LIN28A, LLGL1, LUC7L, LUC7L2, LZTS1, MADD, MAP1A, MAP1B, MAP2, MAP4, MAP7D1, MAPK8IP3, MAPRE2, MAPT, MARCKS, MARCKSL1, MARK1, MARK2, MARK3, MATR3, MCM2, METTL16, MGA, MICAL3, MLLT1, MTA1, MTA3, MTCL3, NCOA5, NDRG2, NECTIN1, NEFM, NEURL4, NF1, NHERF1, NIPBL, NOC2L, NSRP1, NUCKS1, NUCLEOLIN, NUP133, NUP93, PAK4, PALLD, PALM, PBRM1, PCLO, PEX5L, PGK1, PHACTR4, PHYHIPL, PITPNC1, PLCL1, PLEKHA5, PLPP6, PLPPR3, PNISR, PNMA8A, PPFIA3, PPHLN1, PPIG, PPM1E, PPP1R12A, PPP1R14C, PRKRA, PRP4K, PRR36, PSIP1, PSMA5, PTBP1, PTBP3, PTPN13, PTTG1, PYGB, R3HDM2, RAD23B, RALGPS2, RASGRP2, RAVER1, RB1, RBM10, RBM15B, RBM39, RELCH, REM2, RFC1, RFTN1, RIMS1, RPL4, RSF1, RTN1, RTN3, RTN4, SAFB, SALL2, SCAF11, SCAF4, SCAF8, SERINC1, SETD2, SEZ6L, SFSWAP, SGIP1, SH3GLB2, SH3PXD2A, SHB, SIPA1L2, SIRPA, SLAIN2, SLC8A2, SMARCA4, SMPD3, SNRNP70, SNTB1, SON, SORBS1, SPINDOC, SPNS1, SPTBN1, SRC, SRCIN1, SREK1, SRGAP1, SRGAP3, SRPK1, SRRM1, SRRM2, SRSF11, SRSF12, SRSF3, SRSF6, SRSF7, SRSF9, SSB, STAM, STK39, STMN1, SVIL, SYN1, SYNJ1, TBR1, TCEAL2, TCOF1, THRAP3, TIAM2, TJP1, TLE3, TLE4, TMEM192, TNIK, TOP1, TOP2A, TP53BP1, TP53BP2, TPPP, TRIM2, TRIM24, TRIM36, TRIM71, TRIOBP, TTYH3, TUBA1A, TUBB2B, TUT4, U2SURP, UBAP2L, USP24, USP39, VANGL2, VGLL4, VPS4B, WDR43, WDR44, XPR1, YAP1, ZC2HC1A, ZC3H13, ZC3H18, ZMYM4, ZNF318, ZNF462, ZNF521, ZNF638, ZNF784
